Paper: PMC3116909
Source: Rummagene, which extracts columns of genes from supplementary tables. Genes are given as human symbols even where the study used another organism, and not in the table's order.

Column: pgen.1002135.s006.xls-Sheet1-Gene_Symbol
Caption: cells 30 hours after transfection with scrambled control or SIRT1 siRNA. As shown in **Dataset S1**  Genes up-regulated by SIRT1 siRNA-1 by more than 2 fold, as identified by Affymetrix gene array analysis, in neuroblastoma BE(2)-C cells 30 hours after transfection with SIRT1 siRNA-1 or control siRNA.(XLS)  Click here for additional data file
Genes (103): ACE AKIRIN1 ANTXR2 ASS1 B4GALT6 BPNT2 BTBD7 C10orf88 C19orf12 CADM1 CADM2 CAMTA1 CDH2 CDK19 CHD9 CHIC1 CHODL CHRNA3 COQ10B CPEB4 CREBL2 DENND5B DKK3 DLX6 DNAJB6 DUSP6 EDNRA ELAVL4 ELOVL6 FCHO2 GADD45A GALNT1 GLS GOLGA2 GPR137C H2AC18 H2AC19 H2BC12L H2BC21 H2BC5 HEATR1 HMGCLL1 HMGCS1 IDE IL13RA2 ITGB8 KAT6B KCNIP4 KDM3A KDM5B KIAA1549 KLHL24 KPNA5 KRCC1 LCORL LNP1 LRP8 LURAP1L MAP3K1 MOSMO NAV2 NPY PHC3 PLCB1 PLCXD3 PLEKHA5 PLPP4 PPM1A PPP1R13B PSD3 PXDN RBM8A RET ROBO1 SEC31A SFXN3 SGCB SH2B3 SLC38A11 SLC39A10 SNX25 SOS1 SOX9 SPOPL SSH2 STRADB TMTC1 TNRC6B TNRC6C TNS1 TRAPPC6B UBE2Q2 UBE2W UBR1 VPS36 XRN1 YIPF6 ZC3H12C ZIC1 ZNF211 ZNF268 ZNF503 ZNF85

Column: pgen.1002135.s007.xls-Sheet1-Gene_Symbol
Caption: after transfection with scrambled control or SIRT1 siRNA. As shown in Dataset S1 and **Dataset S2**  Genes down-regulated by SIRT1 siRNA-1 by more than 2 fold, as identified by Affymetrix gene array analysis, in neuroblastoma BE(2)-C cells 30 hours after transfection with SIRT1 siRNA-1 or control siRNA.(XLS)  Click here for additional data file
Genes (249): ABLIM1 ACVR2B ACYP1 ADAT1 ADCY9 AGGF1 AGO1 AGPAT5 AKR1B1 ALDH5A1 ANAPC13 ANKIB1 ARHGAP19 ARIH1 ARV1 ASRGL1 ATAD2 ATXN1L AURKB B3GNT2 BCL11A BOP1 BROX BSCL2 BTG3 BTN3A2 C4orf46 C6orf62 CAB39L CAND1 CASK CCNB1IP1 CCNJ CD47 CDC14B CDC25A CDCA4 CDCA5 CDR2 CGGBP1 CHAMP1 CHEK1 CIPC CMTM7 CNIH1 COPS7A COX14 CRKL CSRP2 CTSB CUL4B CYREN DCAF16 DCX DDHD1 DDHD2 DDX21 DEGS1 DHCR7 DHX33 DIAPH1 DICER1 DIXDC1 DMAC2 DYNC2I2 DYNC2LI1 E2F7 ECE2 EEA1 EI24 EIF2AK4 ELOC ERAP1 ERLIN1 EXOSC2 FAABTP FAAP100 FAM217B FHL2 G3BP1 GABRA4 GATA3 GATAD2A GCOM1 GGCX GINM1 GIT2 GNS GPR176 GRIA4 GRPEL1 GUCY1A1 HIBCH HINT2 HSPA14 IL11RA INSM2 IPO7 JAKMIP2 JKAMP JOSD1 KIAA2013 KLHL15 KPNA6 LETMD1 LIMA1 LSM10 LSM11 LY6G5B MAGI1 MANEA MAP1LC3B MARS2 MED30 MICU1 MKRN1 MLXIP MMGT1 MPDU1 MRPS2 MSANTD4 MSRB1 MT-ND6 MT1F MT1G MT1H MT1HL1 MT1X MT2A MTRR MYBL2 MYCBP MYRIP NCALD NDE1 NDUFB10 NDUFS1 NEFH NFYB NKIRAS1 NPM3 NR2C2AP NRAS NRG1 NSRP1 NUDT11 NUDT3 NUP160 NUS1 PAQR3 PCGF2 PDCD7 PDS5A PHGDH PIGK PIMREG PIP4K2B PPIF PPP2R5E PPP4R2 PRR11 PSMB10 PSMB6 PSMD5 PTGES2 PXMP2 QDPR RABGGTB RBPMS2 RCAN1 RFWD3 RIMS3 RMI2 RPS6KB1 RRAS2 RRP15 RTL10 RTL6 RUBCN SAC3D1 SCARB1 SELENOH SERTAD2 SERTAD4 SH3PXD2A SIDT2 SIVA1 SKA2 SLC25A39 SLC35B4 SLC35F5 SLC37A4 SLC49A4 SLC5A3 SLC6A8 SLC7A5 SMIM7 SMNDC1 SNRNP25 SOSTDC1 SPCS3 SPOP SPRED2 SSX2IP STMN2 STMP1 STRN3 STX12 SV2A SVIP SYNCRIP SYNPO2 SYT4 TADA2B TASOR TIMM8A TLE1 TMEM100 TMEM109 TMEM183A TMEM68 TMF1 TOMM34 TPI1 TRAF3 TRIAP1 TRIM37 TRMT112 TSLIG3B TSPAN7 TSPYL1 TSPYL5 TTC19 UBE2F UBE3B UROS VPS54 VSIG10 VSTM2A WDR33 YKT6 YWHAB YY1AP1 ZC3H15 ZC3HAV1L ZCCHC17 ZDHHC4 ZNF706 ZSWIM7
